Paper: PMC12273345
Gene lists read by software from the paper's tables and supplementary files (Rummagene). Names were converted to human gene symbols, whatever the organism studied; row order is not kept.

Column: 12935_2025_3906_MOESM1_ESM.xlsx-Sheet1-B3GAT1
Genes (25): BCL2 BCL2L11 CDH1 CDKN1B CHD3 CHEK2 DNMT3B ITGB8 KDM2A MAP2K1 MBD2 MBNL1 MECOM PAX9 PKNOX2 POU2F2 PPFIBP2 RNASEL RNF43 RNLS SUGCT TCF4 TCF7L2 TSHZ1 TTC28

Column: 12935_2025_3906_MOESM2_ESM.xlsx-Sheet1-id
Genes (27): B3GAT1 BCL2 BCL2L11 CDH1 CDKN1B CHD3 CHEK2 DNMT3B ITGB8 KDM2A LARP4B MAP2K1 MBD2 MBNL1 MECOM PAX9 PKNOX2 POU2F2 PPFIBP2 RNASEL RNF43 RNLS SUGCT TCF4 TCF7L2 TSHZ1 TTC28

Column: 12935_2025_3906_MOESM5_ESM.xlsx-DNMT3B-Gene_1
Genes (13): DNMT1 DNMT3A DNMT3L EHMT2 H2AX HDAC2 HELLS MACROH2A1 MAGOH SETDB1 SGO1 UGGT1 ZHX1

Column: 12935_2025_3906_MOESM5_ESM.xlsx-CHEK2-Gene_1
Genes (13): ASF1A ATM BRD8 CDC25A CDC25C FOXM1 GINS2 JPH1 MUS81 RAD9A RNF8 TP63 VCP
